Paper: PMC6037839
Gene lists read by software from the paper's tables and supplementary files (Rummagene). Names were converted to human gene symbols, whatever the organism studied; row order is not kept.

Column: fmicb-09-01462.nxml--Unnamed_0
Caption: Table **2**  Analysis of similarity (ANOSIM) for microbial community structure and clusters formation for 19 sewage sludges from São Paulo State, BrazilClustersC1C2C3C4C5C6
Genes (5): C2 C4A C3 C5 C6
